Paper: PMC6421444
Source: Rummagene, which extracts columns of genes from supplementary tables. Genes are given as human symbols even where the study used another organism, and not in the table's order.

Column: pnas.1812100116.sd01.xlsx-Final_list-Coverage
Genes (5): BLOC1S3, NDRG1, OCA2, POMT1, TBXT
